Paper: PMC10568375
Gene lists read by software from the paper's tables and supplementary files (Rummagene). Names were converted to human gene symbols, whatever the organism studied; row order is not kept.

Column: MGG3-11-e2237-s001.docx-0-Genes
Caption: APOB, PRKAG2, HBB, DSG2, LDLR, GAA, RPE65, RYR1, DCSC2, TMEM4, MYH11 and TMEM43 (Table **S1**)  Table S1 Genes with the highest frequency of variations in this cohort  Click here for additional data file
Genes (57): ACADM, ACTA2, ACTC1, APC, APOB, ATP7B, BMPR1A, BRCA1, BRCA2, BTD, COL3A1, DSC2, DSG2, DSP, ENG, FLNC, GAA, HBB, HFE, HNF1A, KCNH2, LDLR, MEN1, MLH1, MSH2, MSH6, MUTYH, MYBPC3, MYH11, MYL2, NDE1, NF2, PALB2, PCSK9, PKP2, PMS2, PRKAG2, RB1, RET, RPE65, RYR1, SCN5A, SDHB, SDHD, SMAD4, STK11, TGFBR2, TMEM127, TMEM43, TP53, TRDN, TSC1, TSC2, TTN, VHL, WRAP53, WT1
